Paper: PMC4726497
Gene lists read by software from the paper's tables and supplementary files (Rummagene). Names were converted to human gene symbols, whatever the organism studied; row order is not kept.

Column: pgen.1005820.s010.xls-Sheet1-Unnamed_1
Caption: The top five upstream regulators in this network included Kras, Erbb2, and Tgfb1 signaling (**S5 Table**)  Ingenuity Pathway Analysis of CPE/CPSF/NRE bearing, Cnot7 negatively correlated genes.(XLS)  Click here for additional data file
Genes (57): ARF4, LTBP2, IRF2, STAT2, STOM, ITGB6, STK17B, EHF, ACSL3, ESRP1, CTSC, ELMO1, STAT3, NMNAT2, GRHL2, LAMP1, SLC39A14, LITAF, MGAT5, PPP2R5A, AGRN, CAVIN1, TPD52L1, PRKCD, TNFRSF10A, SLC23A2, MMP2, NAB1, FOXC1, IKBKB, ITGA1, KLF9, TGFB2, CRB3, RBM7, LAMC2, APP, DERL1, VDAC2, ABCC4, PBX1, ACP3, MYO10, TCEAL9, EGFR, SMURF1, TMOD3, TXNIP, ADAM12, PAWR, OVOL1, JAM2, SLC7A1, CTSB, PFKFB3, DNMT3A, CD44

Column: pgen.1005820.s008.xlsx-Table_S3_-_Tripartite_motif_RIP-Human_Gene_Symbol
Caption: Forty-six (65%) human orthologs of the CPE/CPSF/NRE containing genes were present in GOBO [39] (**S3 Table**)  Human-mouse gene symbol matching for GOBO weighted gene signature prognosis analysis.(XLSX)  Click here for additional data file
Genes (68): KIAA1549L, USP25, SORBS2, ARHGAP12, GRIK3, STAT5B, PAWR, POLQ, PRKCD, EHD4, PARP4, IRAG1, PPP2R5E, LRP11, HIP1, PSMB1, PPP1R12B, CEP170B, PLCXD2, PSMD11, PXN, NUB1, SH3PXD2B, WDFY3, NHSL1, GMCL1, NFATC2, KCNJ15, KLHL5, TMEM170B, MITF, PRR5L, NIN, ACSL6, OXR1, EPS8, RNF19A, ADGRL2, HHLA1, AAK1, ELAVL1, PPFIBP1, DYNLT2B, TANGO6, PON3, GRIA4, POLR1E, CDC42EP1, NR2F2, RASSF4, FLI1, QTRT2, FZD2, TENM2, CDCA7L, CCDC85A, FTSJ1, GLUD1, BRINP3, ARHGAP31, DNAAF9, PAK3, CNOT9, ROBO2, FNIP1, NFYC, ATP2B1, TMCC3
